Gene lists read by software from the paper's tables and supplementary files (Rummagene). Names were converted to human gene symbols, whatever the organism studied; row order is not kept.

Genes (309): AASDHPPT, ABCE1, ADA, ADA2, ADSL, AHCY, AIFM1, AP1M1, APEX1, APP, AQR, ARF1, ARFGAP1, ATG5, AURKA, BCKDHA, BDP1, CARM1, CCL4, CCT2, CCT3, CCT4, CCT5, CCT6A, CCT7, CCT8, CDC5L, CELF1, CELF2, CETN2, CHD1, CLC, CLDN1, CLP1, CNOT1, CNOT2, CNOT4, CNOT9, COG2, COG3, CPPED1, CPSF3, CS, CSE1L, CTPS1, CUL1, CYP24A1, DBR1, DCP2, DDX19B, DDX39B, DDX41, DDX5, DDX60, DHX15, DHX57, DIS3, DKC1, DNAJB6, DNM2, DUT, DYNLL1, EFTUD2, EGLN1, EGLN2, EIF3A, EIF3B, EIF3C, EIF3D, EIF3E, EIF3F, EIF3G, EIF3H, EIF3I, EIF3K, EIF3L, EIF3M, EIF4A3, EIF4G1, EIF5A, ELP3, EPS15, EXOSC3, EXOSC9, FLVCR2, GAPDH, GAR1, GARS1, GBP2, GCG, GCH1, GCN1, GEMIN6, GMPS, GRN, GTF2H4, GTPBP4, H2BC21, HDAC1, HMGB1, HMGB3, HPRT1, HSP90B1, HSPA1A, HSPA2, HSPD1, ISYNA1, KAT2A, KIF11, KRIT1, LCMT2, LRR1, LSM1, LSM2, LSM3, LSM4, LSM5, LSM6, LSM7, MAS1, MCM2, MCM3, MCM4, MCM5, MCM6, MCM7, MCMBP, MED11, MED17, MED18, MED4, MED7, MIF, MRE11, MSH6, NAB2, NAPRT, NEDD8, NEMF, NOP56, NOP58, NPLOC4, NR2E3, NSF, NUDT21, NUF2, NUP205, OAT, OLA1, ORC2, ORC5, OSBPL2, PABPC1, PABPC3, PABPN1, PAIP1, PANK1, PANK2, PARK7, PDX1, PEPC, PGM1, PIK3R4, PLVAP, PMS1, PNP, POLR1C, POLR2A, POLR2B, POLR2C, POLR2E, POLR2H, POLR2I, POLR2L, POLR3B, PPCDC, PPCS, PRMT5, PRPF19, PRPF8, PSMC1, PSMC2, PSMC4, PSMC5, PSMD14, PSMD3, PTGES3, RAB18, RAB2A, RACK1, RAD50, RAD51, RAN, RAP2A, RBX1, RFC1, RFC2, RFC3, RFC4, RFC5, RING1, RPA1, RPA2, RPL19, RPL21, RPL23, RPL27, RPL28, RPL29, RPL3, RPL31, RPL32, RPL34, RPL35, RPL36, RPL36A, RPL37, RPL38, RPL4, RPL5, RPL6, RPLP1, RPN1, RPN2, RPS10, RPS11, RPS12, RPS15, RPS16, RPS18, RPS19, RPS2, RPS21, RPS24, RPS25, RPS26, RPS27, RPS3A, RPS4X, RPS9, SCFD1, SDHA, SEC13, SEC24A, SETD7, SF3A2, SF3A3, SF3B3, SF3B5, SKA2, SMARCA1, SMC1A, SMC2, SMC3, SNRNP40, SNRPA, SNRPD1, SNRPD2, SNRPD3, SNRPF, SNRPG, SNU13, SOD2, SPC25, SRP19, SRP54, SRP72, SRPK1, SRPK2, SUPT5H, TARS1, TCP1, TGFBRAP1, THOC2, TOP3A, TP53RK, TRA2B, TRAF3IP2, TRAPPC1, TRAPPC2, TRAPPC2L, TRAPPC3, TRAPPC4, TRAPPC5, TRAPPC8, TRMT112, TSN, U2AF2, UBA1, UBA2, UBE4B, UFD1, UMPS, UPF1, UPF2, UPF3B, UTP4, VPS11, VPS16, VPS18, VPS26A, VPS29, VPS35, VPS51, VPS52, VPS53, WIPI1, WNK3, WTAP
Column: 41467_2024_48140_MOESM6_ESM.xlsx-S4G-Unnamed_23

Paper: PMC11068891
